Paper: PMC4298068
Gene lists read by software from the paper's tables and supplementary files (Rummagene). Names were converted to human gene symbols, whatever the organism studied; row order is not kept.

Column: 12864_2014_6927_MOESM7_ESM.xls-Add_Tab_6_EXONs-GENE_validated-gene
Caption: < 0.01, 1180 exons showing significant alteration (i.e. showing differential expression with adjusted p-values <10-**7**)  Additional file 7: Table S6: Splicing events that were confirmed by conventional RT-PCR in a selected number of 10 human genes. The table presents the values provided by the analysis done using ESLiMc method. For these 10 genes, a total of 22 exons were detected as statistically significant. (XLS 44 KB)
Genes (10): RUNX3, SEMA3B, MSL1, ARHGAP4, MAPK15, EPHB6, SEMA4B, PLXNB1, SEC14L1, MPG

Column: 12864_2014_6927_MOESM7_ESM.xls-Add_Tab_6_EXONs-GENE_validated-gene_symbol
Genes (7): MAPK15, SEMA4B, SEC14L1, EPHB6, SEMA3B, MSL1, PLXNB1

Column: 12864_2014_6927_MOESM5_ESM.xls-splicing_in_tissues_61_genes-ENSEMBL_gene_id
Caption: locus length after analyzing the architecture of all known human protein-coding genes (Additional file **5**)  Additional file 5: Table S7: Analysis of the architecture of known human protein-coding genes presenting the number of protein-coding transcripts (pcTranscripts) that cover different % of their locus length (≥T %). The data show that most (85%) of the transcripts that cover ≥60% of the human loci length correspond to stable and well-annotated protein-coding transcripts. The table also presents the number of gene loci covered by at least one transcript of a given locus length (i.e. ≥ that a given % of the locus length). The numbers indicate, for example, that 99.7% of the human gene loci included at least one protein-coding transcript that covered ≥60% of its locus length. (XLS 14 KB)
Genes (56): ANK2, TNS1, MAP4, KIF1B, MTA1, PDE4DIP, MYEF2, ANKRD9, PRKCZ, MARK4, AK2, ASPH, SAMD4A, MYBPC1, CAMK2B, AHRR, CAST, FHL1, NFX1, RWDD1, SYNE1, ARVCF, WNK2, RPN2, DCAF6, CLTB, CAPZB, MAPT, PLCD3, SYNE2, BIN1, TNK2, MAGI1, NRAP, OBSL1, POLM, HM13, MAP7D2, PDLIM5, NEDD9, RGN, TPM3, GUK1, SESN2, RGL2, LRRFIP2, CSDE1, CLTA, MLF1, NEXN, BCS1L, LRRFIP1, POLR3H, SORBS1, ARHGAP4, HECTD1

Column: 12864_2014_6927_MOESM5_ESM.xls-splicing_in_tissues_61_genes-gene_symbol
Genes (57): ARHGAP4, RGL2, POLM, RPN2, MAP7D2, TNS1, CAST, ANK2, MAP4, MARK4, NFX1, MLF1, TNK2, KIF1B, MYEF2, ASPH, CAMK2B, ANKRD9, MAGI1, NRAP, HM13, PDE4DIP, PLCD3, LRRFIP1, BIN1, AK2, SAMD4A, HECTD1, RGN, SYNE2, SYNE1, PRKCZ, SESN2, WNK2, NEDD9, SORBS1, ARVCF, MAPT, MMP28, RWDD1, BCS1L, PDCD6, CLTA, GUK1, CLTB, POLR3H, OBSL1, DCAF6, LRRFIP2, TPM3, NEXN, PDLIM5, CAPZB, MYBPC1, FHL1, CSDE1, MTA1

Column: 12864_2014_6927_MOESM1_ESM.xls-Add_Table_1_282_gene_splicing-ENSEMBL_gene_id
Caption: A dataset of 33 exon microarrays (model GeneChip Human Exon **1**)  Additional file 1: Table S1: List of human genes reported by Wang et al. [8] that are alternatively spliced and were found in the pairwise tissue contrasts reported in Figure 1. The list includes 270 distinct genes identified in 282 pairwise contrasts. (XLS 72 KB)
Genes (265): LRCH4, RWDD1, BAG6, ASPH, CNOT10, AIP, ADCK1, TNS1, FPGS, ZFYVE19, OBSL1, PREB, PDLIM5, BIRC6, MINDY1, RANGAP1, MAP7D2, EMC7, YIPF1, NRAP, ARHGEF1, CAST, ANK2, CSNK1A1, PPP4C, CACFD1, NMNAT3, RNF185, PEF1, CLSTN1, PDE4DIP, ZNF397, AAMDC, SLTM, RAB3A, POLB, NCK2, MRM3, SCARB1, RGL2, PPT1, SYNE1, TIE1, ADSL, TEX264, MTERF4, SUOX, GAK, MPST, SLC39A6, LRRFIP2, PILRB, WNK2, C1orf50, DPYSL4, NCOA6, KIF1B, MACO1, BCS1L, YTHDF2, DCAF6, MYOM1, CDC42, UBE2J2, METTL3, KCNC4, VPS11, C3orf18, ANKRD9, UGP2, BCAS3, ASL, ECHDC2, KLF6, BUD23, CAPN10, DCUN1D2, PLCD3, MFN2, LRRFIP1, EIF2D, AP3D1, TRPT1, PMPCB, BIN1, APEH, MBNL1, ARHGAP26, POLR3H, PHF21A, MATN2, TGFBR2, MLF1, TRMT13, AKAP8L, NR1H3, MCFD2, TMEM177, APCDD1, RNF38, FBLN2, AHDC1, SBF1, FGFR1OP2, DAXX, EIF4G2, CEP20, ITM2A, EPDR1, RPN2, RTN4, MXRA8, CSDE1, CCHCR1, MINK1, ATG4D, ZCCHC9, SESN2, HYPK, GIPC1, GUSB, IFI27, ZBTB3, GUK1, CHD5, DAB2, LYSMD4, ENO1, DPF2, WNK1, TSPAN15, RPS6KL1, MAOB, WAC, RGN, USF2, DTNB, ZBTB43, LRRC20, CAMTA2, U2AF1L4, SERF2, PCBP3, SULT1A1, PPP1CA, SRRM2, HECTD1, SH3BP2, SMARCA2, PRMT7, MAPT, KLHL24, MAGI1, POLM, ANKS6, SRSF6, HERPUD2, TARS1, ZNF638, PRKCZ, CLTA, RAB29, BMPR2, QDPR, RNPEP, CLDND1, TTYH1, MARK4, PUM1, ETHE1, ARHGAP1, MTA1, HCFC1R1, ARHGAP17, NCSTN, WIPI2, ELOC, TNK2, ING4, VEGFA, ASRGL1, MCMBP, SGTA, MAP4, UBQLN1, SUPT5H, CRTC2, FOLR2, NFATC3, PICALM, ERGIC3, PLA2G5, RFFL, ARVCF, NDRG2, SORBS1, FOXJ3, NEXN, TMED2, SLC2A8, CAPZB, AGPAT2, ABI2, RMND1, IRAK1, G6PC3, RILP, RABEP2, THEMIS2, NEDD9, PCYT2, MAP2K7, FHL1, PHF20, TJAP1, CINP, LYRM1, SERGEF, ANKHD1, NFX1, SURF2, MGRN1, NUP98, DDX42, TJP2, PRKAR2A, MYEF2, NT5C3B, COQ6, CAMK2B, SAMD4A, CLTB, PIGQ, APLP2, SIGIRR, MAGED2, EPB41L1, TTI1, TMEM127, AHRR, NSMF, AK2, FAM204A, HM13, TAPBP, SYNE2, CALU, PHLDB1, SMYD1, PACSIN2, ACTR1B, MLXIP, CAMLG, VWA1, PRKAG1, SIL1, MPPE1, ARHGAP4, MYBPC1, TRMT1, TRIM37, TPM3, ATG16L1, NCOR2, HSD17B6

Column: 12864_2014_6927_MOESM1_ESM.xls-Add_Table_1_282_gene_splicing-gene_symbol
Genes (270): G6PC3, ARVCF, NUP98, MYOM1, PDCD6, AHDC1, BUD23, SMYD1, FBLN2, CAPZB, SIGIRR, MRM3, DCUN1D2, TPM3, BIN1, RGN, RABEP2, AKAP8L, CLTA, MAPT, OBSL1, RILP, PLA2G5, RNF185, MAOB, SOCS7, MXRA8, ADCK1, PDE4DIP, WIPI2, ANKS6, DTNB, MARK4, MGRN1, VPS11, PDLIM5, TRMT1, TNK2, MAGI1, MBNL1, CAST, RAB3A, FHL1, GAK, DAB2, SH3BP2, PPP1CA, PLCD3, PRKAG1, HYPK, ARHGAP4, TAPBP, DDX42, SESN2, NCSTN, MINDY1, NFATC3, MCMBP, MFN2, PCYT2, APLP2, ZBTB3, BAG6, DPF2, TRIM37, SRRM2, LYRM1, AGPAT2, MLXIP, HECTD1, CHD5, BCAS3, ADSL, LRRFIP2, PUM1, CLTB, ASPH, SULT1A1, EIF4G2, NT5C3B, UGP2, EPB41L1, PPP4C, HERPUD2, MCFD2, CAMK2B, MAGED2, LRRFIP1, MYEF2, TNRC6C, PILRB, ACTR1B, APEH, SRSF6, BMPR2, U2AF1L4, ABI2, MTERF4, CNOT10, ARHGEF1, LYSMD4, SYNE2, KLF6, ANK2, AP3D1, ATG4D, PRKAR2A, SERGEF, SBF1, MPST, SMARCA2, KCNC4, ECHDC2, NCOA6, ZBTB43, MMP28, VWA1, PACSIN2, ASL, ARHGAP23, CCHCR1, SUOX, MACO1, CALU, NDRG2, CLDND1, MATN2, TJAP1, PCBP3, RPN2, GUSB, KLHL24, NFX1, ARHGAP26, NCK2, NEXN, MAP7D2, LRRC20, THEMIS2, PEF1, TTYH1, POLR3H, TJP2, NR1H3, SLC39A6, YIPF1, SLTM, TIE1, MYBPC1, FPGS, SCARB1, PIGQ, RFFL, BIRC6, RPS6KL1, SURF2, TMEM177, TARS1, RMND1, TEX264, ANKRD9, SAMD4A, ARHGAP1, TSPAN15, SUPT5H, DCAF6, GUK1, NEDD9, ELOC, SLC2A8, QDPR, C3orf18, IRAK1, SORBS1, PHF21A, CAMTA2, HM13, ZFYVE19, POLM, FOLR2, ERGIC3, EMC7, RAB29, PRKCZ, GSTT1, MLF1, CSDE1, HSD17B6, PICALM, CDC42, MINK1, PHLDB1, PHF20, TGFBR2, MTA1, NRAP, PPT1, DPYSL4, LRCH4, MAP4, ARHGAP17, SGTA, NCOR2, NMNAT3, CLSTN1, PRMT7, SERF2, WAC, RWDD1, TMED2, MAP2K7, IFI27, CEP20, EPDR1, WNK2, YTHDF2, COQ6, TMEM127, UBE2J2, CRTC2, PMPCB, AK2, RTN4, DAXX, CSNK1A1, ENO1, ITM2A, RANGAP1, FOXJ3, RNF38, SYNE1, ZCCHC9, TNS1, FGFR1OP2, AAMDC, APCDD1, ATG16L1, RNPEP, HCFC1R1, ZNF638, TRPT1, C1orf50, KIF1B, LGTN, AIP, GIPC1, WNK1, USF2, MPPE1, ZNF397, ASRGL1, SIL1, BCS1L, POLB, PREB, TRMT13, NSMF, CACFD1, METTL3, CAPN10, FAM204A, TTI1, CINP, ING4, ETHE1, ANKHD1, RGL2, UBQLN1, VEGFA, CAMLG

Column: 12864_2014_6927_MOESM6_ESM.xls-Add_Tab_5_1180_EXONs_654_GENEs-gene
Caption: splicing events, we analyzed a dataset of acute myeloid leukemia (AML) samples (n = **6**)  Additional file 6: Table S5: Analysis of splicing detected in two AML subtypes, done using ESLiMc method: 40 samples of CK-AMLs versus 24 samples of CBF-AMLs. For a cutoff of FDR<0.01 1180 exons were found showing significant alteration. These exons were found considering: differential expression with adjusted p-values <10-7 and relative R-fold changes >1.5 for overexpression and <0.65 for repression. These exons correspond to 654 distinct protein-coding genes. (XLS 350 KB)
Genes (635): HTRA3, CTTN, ANKRD62, COL9A2, TMPRSS5, PTPRF, GBGT1, NINJ2, ERFE, MED12, NR2C1, NADK, SORD, RHOBTB1, PCBP3, SFMBT1, SEPHS1, EPS8L3, RECQL5, CCDC102A, ARHGAP4, GORASP2, CREB3L1, WNT2B, GGT7, GOT2, COL19A1, PGBD5, MROH2B, SYNE1, CRYBG2, PPP5C, SEPTIN5, IL1R1, GNAS, SARNP, ATP2B2, CDC42, ZNF205, FAM53A, ENTPD6, BACH1, TMCO4, CAMTA2, THBS4, SDHB, TEX264, CARD11, TRABD, GTPBP10, PSTPIP1, SLC37A1, SLC7A6, STX4, GMNN, MMEL1, NEIL1, ETNK2, DLC1, MRPL47, FARP1, SELENOW, COL11A2, MYO1A, ABI3BP, COL11A1, CBFA2T3, STAG3, USHBP1, PPM1H, ZYX, HS1BP3, TMC4, NFATC4, FRMD3, NKTR, NFIC, CACNA2D3, ENAM, POLR3D, HOXA9, TRAPPC10, CPNE9, STX1A, PTPN18, PHF8, SF3B4, SORBS3, RAN, MTIF2, SEMA5B, VTI1A, ZNF618, MAST3, CNTN1, LPA, UPB1, ABCD2, PRPF6, CFAP65, MYLK, PM20D1, SLC6A12, PADI2, GPR146, PACS2, SYK, EPS15L1, SDF4, SPEG, NBN, TYRO3, SSR2, GCNA, FCMR, ATP6V1H, PSME4, SOCS5, ART5, COX7A2, SIK3, PRMT3, SEMA6C, LYRM1, ECD, UST, PLXNB1, MRPL24, DOK4, ITGA5, NOP14, FCHO1, MAP2K4, ABCA7, VGLL4, TMEM43, HOXA1, ALPL, PODXL, GAS2L1, MAP9, ATP8A2, IQCE, TRAPPC5, ARHGEF28, EIF4B, RBMS3, TGFBRAP1, ZDHHC11, SLC22A17, EXT2, INPP1, CRHR2, SLC9D1, CAPRIN1, ARHGAP19, HSP90AB1, RFC1, FAM178B, PHLDB1, KMT5C, DHRS13, PIGQ, WDSUB1, RCCD1, EVI5L, CD19, EHMT2, EMID1, SEMA3G, ZHX3, PPP4R1, ZCCHC24, PML, ZNF385B, LMCD1, SCARA5, SRSF4, DRC4, STEAP2, ADGRG2, ZMYND15, TSNAXIP1, OSBPL7, EIF2A, CBS, TUB, SELENON, GCAT, RBM42, SEC14L1, TAL1, PCBD1, GRHPR, CD7, ITGAD, GALNTL6, EIF5A, WNK4, HDAC6, MSL1, POR, PHPT1, GLUD1, RAI2, CDC42EP3, SPATA1, TINAGL1, POFUT1, SLC13A3, CACNA1E, GTPBP4, ESPN, PKHD1L1, GMEB1, EIF3L, AKAP13, SEPTIN9, ADAM2, AP1S2, CHMP7, NOS3, SRGAP1, ARHGAP27, SLC9A7, PHKG1, LILRA6, VILL, IFNAR2, OPLAH, TRIM24, AGBL5, RHPN1, HEBP2, PSRC1, KIF19, PHF20, RAI1, RXRA, ANKRD7, DVL1, COL1A2, TTLL11, CIB4, SSR4, MYH2, POT1, XYLT2, GSN, PPAN, UBN1, METTL2B, COL4A1, ASB13, TBC1D17, CA11, NAA60, COL6A1, NDUFAF3, ZNF597, TXNDC15, RUNX3, EHHADH, CIC, HAGH, UBA1, IL20RA, CCAR1, THBS3, SORBS1, FBLN1, PLPP4, BLNK, MOGS, ELMOD3, IQCK, CTCFL, A2M, COL5A3, FANCI, LARGE1, SLC6A6, PHIP, MBD1, PC, KIF1C, KLHDC3, TMEM51, SIPA1L2, GSDME, COL6A2, ZC3H18, NLRC3, NCOR1, ANO9, COPS7B, CA13, SYTL2, CNTN4, FBLN5, PRKD1, PCGF3, UBXN7, COL3A1, TESK1, INF2, RPL35A, DOT1L, COL5A1, SP1, EPB41L5, SLC25A21, COL22A1, P3H3, NELFE, IKZF1, ATP10A, KLC3, ABLIM2, LMO3, DPF3, CFAP100, ZNFX1, CACNB4, PCYT1B, KLRC3, CLCN1, DOCK3, CAMK2A, XKR6, ADPRHL1, COL27A1, SMARCAD1, COLQ, ICOSLG, AP3M2, XRCC6, TNXB, RAD17, KLHL12, ZDHHC4, RPL7A, MICAL1, TLCD5, OPA1, PLEKHG1, NR6A1, VSTM2A, PLEKHA4, SH2D6, FAM110B, ARHGAP15, MMP25, RHOA, RNF215, SMIM43, UQCRFS1, TBC1D5, PCOLCE2, UNC13C, ENO3, MED22, PRRC2A, SH3KBP1, MX1, RTKN, PARD6B, CEP164, MKNK1, MPG, COL6A3, KCNE1, PARVA, TBX21, YWHAQ, PLVAP, ZMIZ2, SP4, WDR17, GALNT10, ZNF821, POC1B, IFT52, ASCC2, HES6, SRPRA, CHIC1, USP42, MATR3, RUFY2, IQCJ, SLC12A9, OSBP2, DPY19L3, EIF3G, EPM2A, INCENP, ECM1, DNAJC18, RTL8A, ABCC3, GPLD1, LRRC20, LRCH2, CCNJL, WIPF2, SNCAIP, PTPRK, KCNQ1, CCN2, CFP, TTC23, MYBPC1, GAL3ST1, MYB, SUMO3, PLEKHG4, KDSR, FN3K, SEMA4B, DSC2, FTSJ3, GP6, RCAN3, CPSF4, BFSP1, TRIM62, ALDH1L1, MNS1, RCC1, KATNB1, NECAB1, LARS1, PRDM16, APOBR, TSPAN15, RAP2C, UBL4A, CCHCR1, FLT3LG, DENND2A, MLX, SPATA20, FANCA, SLC22A23, GRIP1, NCOR2, AQR, FAM131B, HGF, CUL2, PLXNB3, UTP14A, MED16, COL4A2, COL13A1, PHF10, TDRKH, USP22, HADHB, SLC25A33, NDUFA10, CNIH3, NUP214, PZP, TONSL, PPP1R8, KMT2A, ACOT9, RNF31, PXMP2, SLC5A2, NPEPPS, INPPL1, SLC2A11, CYB561, COL24A1, KHDRBS1, SNX5, PRKCZ, ITSN1, COG3, SQSTM1, ZNF335, CTNNBIP1, PREP, UPP1, CAPN5, SCUBE1, BTRC, FMNL2, PLEKHA5, FOXP1, DPP7, GNB4, TMEM150B, ANXA11, RSPO1, MYO1D, ARHGEF1, TLL2, BTBD3, TSHZ3, PDE4D, TBC1D20, BCL3, CALY, INTS1, EPHB2, HBD, DPCD, ANO2, OVOL2, PTBP1, PWWP3A, SCG5, ADH5, SMARCA4, CDH12, CDC73, LTB, ARMCX5, COL4A5, CASD1, TLE3, ACOT11, COLGALT2, COL16A1, TYK2, SIGIRR, SEMA3B, RASA4B, PFDN1, PLEC, PDE7B, RUFY3, ABO, SETDB1, NPHS1, LCA5, AGPAT3, NIT1, RCAN2, AASS, ADAM28, KMT2D, FBN1, ALS2, MAP4K1, NDUFA13, CC2D1A, KCNMB2, FLCN, ADAMTS16, MRPL58, SCRIB, ABLIM3, PCNT, TDRD12, DCUN1D1, AGFG2, EPHB6, PFDN4, UBLCP1, NFIL3, HOPX, ZNF512B, ARHGEF15, ST6GALNAC6, DUS4L, FSD1L, ITPK1, RNF20, HDHD5, GOLGA2, ITIH3, SLC44A4, YBX3, HMCN1, IRF5, FHL3, COL18A1, KTN1, COBL, KCNAB2, KCNG1, EBF4, SFXN5, SEC14L4, SFTPA1, DDIT4L, P3H1, DNAJA1, LCMT1, PYY, CHD4, PLSCR3, STK32C, CASK, EPX, FAM20A, MBNL3, GLUL, DOLPP1, CD300LG, CSNK2A2, COL2A1, BSG, ERBB2, NRAP, DNAJC11, SNX13, SLC5A11, NOS1AP, BACE2, PLB1, DIP2A, FXR2, ANKRD35, WDR72, FAM168B, P2RX3, KRT77, SREK1, SRP68, ALDH3A2, ST3GAL3, ADAMTS10, MAPK15, TRIM7, GRK4, NPDC1, DPYSL4, N4BP3, SRRM3

Column: 12864_2014_6927_MOESM6_ESM.xls-Add_Tab_5_1180_EXONs_654_GENEs-gene_symbol
Genes (645): UBXN7, PM20D1, MPG, ENAM, AP3M2, SLC25A33, ZDHHC4, COL4A1, COL4A5, SP1, UPB1, SELENOW, GPR162, IQCJ, IRF5, ZNF512B, DOCK3, DNAJA1, ZNF597, SRSF4, CARD11, ESPN, ARHGAP4, TMC4, STAG3, CDH12, TBC1D20, SEC14L4, WIPF2, CCN2, RSPO1, COLGALT2, NADK, MYB, COL27A1, ADAM28, TMEM43, ASB13, OSBP2, MLLT6, INPPL1, MBD1, NELFE, ENO3, CAPRIN1, FLCN, SLC13A3, PCYT1B, ATP2B2, SPEG, GNAS, MX1, SLC12A9, LMO3, SCRIB, ENTPD6, FAM53A, ARHGEF28, IKZF1, CASD1, RHOBTB1, NR6A1, PSRC1, SLC6A12, COL22A1, RXRA, CRHR2, EHMT2, AGPAT3, ARHGAP27, ZNFX1, INCENP, TAL1, PRPF6, CYB561, MRPL58, DRC4, SLC9D1, HOXA10, PRKD1, TINAGL1, RTKN, TRAPPC5, MAP9, ECM1, ZMIZ2, XKR6, EPS15L1, TGFBRAP1, GBGT1, ERFE, GRK4, CRYBG2, PARD6B, EIF3L, MRPL45, LMCD1, MYH2, RBMS3, FAM131B, POFUT1, PSTPIP1, INF2, KTN1, OPLAH, HS1BP3, ZNF618, CACNA2D3, PCNT, DPP7, SRP68, CACNB4, SLC9A7, CFP, FHL3, CAMK2A, GTPBP10, SFMBT1, EIF3G, EPM2A, PHPT1, ABCC3, CTNNBIP1, CHD4, RCC1, TSNAXIP1, AGFG2, PRDM16, KRT77, ACOT11, FAM178B, SIGIRR, A2M, ZHX3, SMIM43, MTIF2, OPA1, LARS1, DNAJC18, HDAC6, TMEM51, CCDC102A, LYRM1, RPL7A, FCMR, RCAN2, ARHGAP19, CNTN4, GLUL, DVL1, COL6A2, NEIL1, GSDME, ZDHHC11, LCA5, GALNT10, CTCFL, COPS7B, MAP4K1, WDR72, RAI2, ICOSLG, DPY19L3, FRMD3, HOPX, SLC44A4, FCHO1, RCAN3, VILL, PCOLCE2, CUL2, ADPRHL1, KLC3, GRIP1, PC, FBN1, PCGF3, EIF5A, KATNB1, SH2D6, SP4, HES6, IQCE, RUNX3, BSG, ABCD2, SLC2A11, SCARA5, SMARCAD1, GGT7, LILRA6, MRPL47, PPP4R1, IL20RA, CACNA1E, TDRD12, LYN, CAPN5, HOXA9, COL24A1, ZNF821, NPDC1, N4BP3, PADI2, PLEKHG4, SNCAIP, POC1B, STX4, FBLN5, ECD, PLB1, SSR4, NPEPPS, CHMP7, CNTN1, ANXA11, PDE7B, MYO1A, DOK4, USP22, RASA4B, COL11A2, YJEFN3, PPM1H, ABI3BP, GPLD1, EMID1, PTPRK, GTF2I, THBS3, KLRC3, ZC3H18, SRPRA, BTRC, SQSTM1, EBF4, SELENON, KMT5C, ATP8A2, OVOL2, COL6A3, PCBD1, PHF20, BCL3, MED22, HEBP2, RUFY2, COL16A1, ASCC2, GALNTL6, PLPP4, PHF10, ELMOD3, WNT2B, EIF4B, NFIL3, NCOR2, ZCCHC24, NPHS1, ETNK2, MLX, KIF19, NDUFA10, SEMA6C, PARVA, KMT2A, NLRC3, EIF2A, COLQ, NFIC, SREK1, RTL8A, RPL35A, TNXB, NUP214, NINJ2, TSHZ3, GOT2, KDSR, ANKRD7, HDHD5, AP1S2, CALY, PLEKHA5, RAN, AKAP13, FAM20A, CA13, MED16, UBN1, DENND2A, TBX21, HSP90AB1, NBN, XYLT2, NECAB1, ATP10A, KCNQ1, SRRM3, KLHDC3, NIT1, MKNK1, SORBS3, MYBPC1, GSN, PLXNB3, PGBD5, KLHL12, SEPTIN9, COG3, SMARCA4, OSBPL7, DOLPP1, PHF8, COL2A1, PZP, APOBR, SEPTIN5, TBC1D5, SYNE1, CCNJL, FN3K, ABLIM2, BACH1, RNF20, SRGAP1, PFDN1, TRIM62, BLNK, PLEKHA4, PRMT3, RFC1, DND1, TXNDC15, CDC42EP3, HTRA3, PTPRF, ITGAD, PFDN4, RCCD1, SNX13, COL4A2, ALS2, BFSP1, TLCD5, SEPHS1, FAM110B, RNF31, ADAMTS10, CFAP100, CTTN, ANKRD62, SLC5A2, MED12, NOS1AP, ARMCX5, TSPAN15, EPX, TTLL11, ALDH3A2, GCNA, RBM42, UBA1, MYLK, ADH5, ARHGAP15, STK32C, RHPN1, CD7, KHDRBS1, MNS1, ART5, HAGH, MICAL1, SPATA1, TRIM24, FLT3LG, COL9A2, KIF1C, ZNF205, SORD, TUB, GPR146, GOLGA2, FANCI, ZMYND15, SEMA3B, ABLIM3, ANKRD35, LCMT1, TRABD, PREP, TBC1D17, PLSCR3, TESK1, SOCS5, GMEB1, FXR2, TRIM7, SLC25A21, FTSJ3, RAP2C, GAS2L1, EVI5L, GORASP2, NFATC4, NOP14, USP42, MBNL3, TARM1, ITIH3, ST6GALNAC6, PSME4, USHBP1, PTPN18, DCUN1D1, FMNL2, PPP5C, CA11, SF3B4, EPHB2, PLVAP, HBD, PML, TMEM150B, PODXL, SPATA20, SLC22A17, CBS, CAMTA2, PRKCZ, STEAP2, ZNF385B, NOS3, SH3KBP1, KCNG1, MOGS, COX7A2, RAD17, FER1L5, MAPK15, CD300LG, COL5A1, MAP2K4, VGLL4, UNC13C, DNAJC11, YWHAQ, COL3A1, DUS4L, ANO9, DPCD, CREB3L1, ARHGEF1, CSNK2A2, WDR17, SYTL2, AASS, LRRC20, PHIP, SCUBE1, SLC22A23, NDUFAF3, PTBP1, BTBD3, XRCC6, DPYSL4, LTB, ZYX, HS3ST5, HMCN1, SFTPA1, PHKG1, COL19A1, RNF215, PPAN, EPS8L3, UBL4A, IFNAR2, RECQL5, CPSF4, COL18A1, KCNMB2, STX1A, CEP164, WNK4, ARHGEF15, CIB4, CFAP65, INPP1, LRCH2, SLC37A1, THBS4, VTI1A, TYK2, SFXN5, SARNP, FOXP1, ATP6V1H, PXMP2, WDSUB1, EHHADH, CNIH3, NAA60, CCAR1, GRHPR, FSD1L, GTPBP4, POR, IQCK, TDRKH, TONSL, CIC, PRRC2A, COL11A1, SDHB, UBLCP1, CHIC1, LARGE1, PACS2, NRAP, EPHB6, MSL1, IFT52, PLEKHG1, SIK3, ITSN1, MMEL1, HOXA1, CDC42, UST, PHLDB1, COL6A1, ERBB2, DHRS13, PIGQ, COL1A2, INTS1, DSC2, RAI1, AQR, SNX5, YBX3, SCG5, EXT2, HGF, SUMO3, SLC6A6, COL5A3, COL13A1, SLC7A6, LPA, PPP1R8, BACE2, TLL2, MYO1D, KCNAB2, VSTM2A, GMNN, P2RX3, DPF3, NR2C1, UQCRFS1, SSR2, SETDB1, SEMA4B, ALPL, DLC1, MAST3, HADHB, TMEM150C, COBL, TPTE, AGBL5, FAM168B, SDF4, ADGRG2, GLUD1, SLC5A11, TMCO4, UTP14A, PYY, PLEC, ACOT9, FBLN1, RHOA, TEX264, METTL2B, POLR3D, CLCN1, DOT1L, CPNE9, EPB41L5, MATR3, GCAT, ITPK1, RUFY3, P3H1, PKHD1L1, TMPRSS5, MMP25, BAHCC1, TLE3, TTC23, NCOR1, DIP2A, PCBP3, ABCA7, ADAM2, SIPA1L2, CCHCR1, CBFA2T3, CC2D1A, CASK, SEMA5B, FARP1, UPP1, GNB4, ZNF335, GAL3ST1, TRAPPC10, ST3GAL3, PLXNB1, GP6, PDE4D, NKTR, ADAMTS16, SEMA3G, POT1, FANCA, CD19, DDIT4L, MRPL24, SEC14L1, CDC73, SORBS1, ANO2, SYK, TYRO3, ALDH1L1, KCNE1, IL1R1, MROH2B, ITGA5, ABO
